Paper: PMC8810199
Source: Rummagene, which extracts columns of genes from supplementary tables. Genes are given as human symbols even where the study used another organism, and not in the table's order.

Column: KBIE_12_2006942.nxml--Gene
Caption: DCK, EPO, FCN2, MARCO, PSMD14, S100A11, S100A8, S100A9, SDC2, SPP1, and STAB2 (Figure 1c, **Table 1**)  Univariate and multivariate analysis of differential immune genes related to prognosisP ValueCACYBPCDK4CSF3RDCKEPOFCN2MARCOPSMD14S100A11S100A8S100A9SDC2SPP1STAB2
Genes (14): CACYBP, CDK4, CSF3R, DCK, EPO, FCN2, MARCO, PSMD14, S100A11, S100A8, S100A9, SDC2, SPP1, STAB2
